Source: Rummagene, which extracts columns of genes from supplementary tables. Genes are given as human symbols even where the study used another organism, and not in the table's order.

Genes (8): MMP14, TGFB3, PTHLH, IGF2, FGFR2, COL11A1, VCAN, S1PR1
Column: main.pdf-1-Protein

Genes (93): RUNX1T1, CX3CL1, HASPIN, PTHLH, UGDH, KLF2, EPHX1, CCNB2, COL18A1, IFNGR1, GABRE, FGFR2, PLCL1, MMP14, IGF2, MAP2, S1PR1, EYA1, CACNA1A, ITGA8, SMC2, E2F1, ADORA2B, CCNE2, SCN1A, HSPA8, CCNE1, SCN2A, GSTM2, MSH2, VCAN, LAMA2, SH3YL1, NRCAM, CCNB1, COL11A1, KCND2, PARP1, CACNB2, MET, PLK1, JAK2, CACYBP, ZEB1, CDK2, FOS, LTBP4, AR, CSF1R, APOE, COL6A3, CDH2, CDC7, HSD17B2, COL6A2, CCNA2, TRPA1, FLRT2, RPS6KA1, CYP19A1, CDK1, MKI67, ABLIM1, HMGCS1, KYNU, AURKA, FMOD, FOXC2, TIMP1, MMP2, EGR3, CCL2, TNFSF10, HPD, CACNB4, COL1A2, FMO4, FMO1, ESR1, EGR1, HMGB1, FGF5, AURKB, RHOC, PLTP, CCND2, PBX1, LTF, TGFB3, CYP1B1, JAK3, NR2F1, DAPK2
Column: mmc5.xlsx-Sheet1-ABCA1
Caption: Multimedia component 5

Genes (598): PAX3, CYP2B6, IGF2, GPM6A, CER1, PPIL4, NFKBIA, GNPDA2, IL18, UPF3B, PGD, CHEK2, ROCK2, SERPINE1, SLC4A3, SNX2, B4GALT7, SIPA1L1, TLR2, SDSL, CUL4A, ADAM8, FASLG, AFP, WNT1, NR3C1, CUL5, PRKCG, PHF14, AURKA, TXNRD1, AAAS, KCNH2, GCK, PLEC, PON1, IL23A, NT5DC1, CTSB, EP300, ESR1, SCN3A, F10, PARG, GABRA6, MYC, INS, JAK2, AOC1, THOC6, GUSB, ARMC8, ALK, CLCN6, ABL1, NAAA, BMP4, CMPK1, LTF, CCNE2, PMPCA, ACACB, NUP153, HMOX1, GSTA2, GZMB, MAP2, KHDRBS2, RYR2, CCNG1, MDK, ST13, SCN1A, RAC1, FGF8, EMX2, SCARB1, LIPE, PTGS2, CACYBP, MMP1, HSPA1L, SCN8A, GSTM2, CDKN1A, NPAS2, ITGB3BP, UGT2B15, CCNB3, NR1I3, S100A10, ABAT, DHODH, CACNA1F, CEP57, RBP2, CACNA1C, ATM, CAT, SCN2A, NQO1, BAX, KLHL7, EIF2B1, TKT, FBXO30, PSAP, CNOT7, KYNU, ALOX12, DAP3, GPX2, OPRM1, SHBG, HSPD1, GSK3B, S100A4, CCNC, IFNGR2, GABRA3, ATPAF1, HLA-B, GRIN1, E2F1, CYP1B1, SH3YL1, PRMT3, PBX1, CAPN5, TBX21, UBR1, HRH3, MGAT2, CACNA1A, TNK2, RIOK2, FBXL3, SMARCA5, PDGFA, CSF1R, MMP12, ABCB1, PLTP, TRMT10B, CACNA1S, PLK1, NCOA3, COL6A2, GNL2, ALDH1A1, APOA4, PRKCB, UNCX, MET, PDGFB, ADORA1, GSTK1, CCNB2, MIP, FLRT2, MDM2, LDB2, ENPEP, UGT1A9, UGT1A6, TAAR1, UBL5, TGFB3, ACHE, BMP1, FMR1, SP3, ADORA2A, SERPINC1, CSNK1G1, CRPPA, KCND2, PARP4, GABRQ, RBM12, CXCL2, MSH2, ALB, MAP3K4, TUT4, NTF3, TRPA1, HCAR2, AHR, CYP2D6, AKR1B1, CELA2A, PSMC6, FOXP3, SULT1A1, PSIP1, RNF8, SCAF1, MRI1, HOXB9, RBM3, RHOC, NELFA, HRH1, JAK1, CCND1, RARG, MESP1, YME1L1, SMC2, RANBP6, GSTT2B, MAPKAPK2, NUCLEOLIN, SIAH1, RPL28, FGFR2, INSR, GABRB3, CACNB4, DHX9, ANXA4, TCEAL1, IRF9, COL11A1, HSD17B4, DAPK2, TLR9, CDK2, VEGFB, COL18A1, CHRM2, EYA1, CASP10, PNN, CP, ADGRB3, SMARCA1, ALPI, CKM, PLXNB2, IL17A, ZAP70, PTBP2, ZEB1, MAPK1, AMN1, FNDC3A, CA13, MMP14, SDC4, MAPK8, NRCAM, SYP, RND1, PDK3, CYP2C18, MTX2, HASPIN, NAP1L2, SART3, FMOD, CPB1, PRKCE, UGDH, CALM2, CACNB2, TPSG1, EGR1, RAPGEF4, SC5D, CX3CL1, GSK3A, ANXA5, NCOA1, NSMCE3, PAFAH1B1, PDK2, MTHFD1L, C5, ABCC3, MPO, DLAT, CAMK2D, PAX6, ABCA1, IFNGR1, CYP7A1, PRL, TTPA, TYK2, NOS1, COL6A1, COL6A3, CPSF3, RBM34, SMG7, KLHL2, CYP2A13, CDK4, ABCC2, NMT1, CYP2C19, UGT1A1, ITGA8, CDH2, POR, SELE, EPHX1, NOS2, AR, RSRC1, AGAP3, COL1A2, MKI67, LAP3, AANAT, SYN1, TTR, GABRG3, SMC5, TP53, SYT17, RDH14, HSPE1, CACNA1D, TNFSF10, TAF5, HLA-E, PPARG, HSPB1, RPS6KA3, MAOA, GLUL, CCNE1, TGFA, TIMP1, PIP4K2A, CYP1A1, EGR3, HDAC7, CACNB1, APOA1, PRKDC, CDX2, RPS6KA1, CCND3, LCAT, RAD50, CYP2E1, KDM4C, FOS, PDE4B, TAF9B, CBL, MAPRE3, CES1, AKR7A3, TGFB1, PTGS1, SLC22A7, EOMES, HSD17B2, GAD1, CYP19A1, FABP2, VCAN, AKAP10, ALPP, S100A9, RPE, CDK1, LTBP4, VARS2, TERF1, ACE2, MEOX1, JUN, NLRP3, HOXB7, G6PC1, CYP2C9, NEUROG2, MAPK14, CASP1, TRADD, CCNA2, GABRA2, SENP7, AURKB, PTPN1, ADRB3, MRPS18C, F13A1, HEXIM1, CA3, PTCH1, ALG1, EGFR, C2, KLF2, ISYNA1, PRSS12, PGRMC1, GADD45A, F2, CERT1, ALDH1A2, CD47, HNRNPA2B1, TCF15, IL6R, CASKIN1, RARB, GGPS1, HOOK3, KRT2, ROCK1, CDK5, ABCC1, NR2F1, VIM, DMTN, CCNB1, ARHGAP39, GSTM1, FGF12, KCTD3, MMP2, SIRT2, CYP1A2, KDR, ITGB1, NR1I2, LIFR, PSMD12, S100A8, KHK, HMGCS1, XRCC4, PLCL1, ITGA2, SRC, CTSL, CSNK1A1, BCL2L1, NAMPT, LYPLA1, RAI1, BACE1, POLR2H, FLT1, CACNB3, NQO2, MYO1E, RNASEH1, CDK5R1, PLAUR, CXCL10, SCN1B, CYP3A7, PDE4D, TNKS2, MGMT, GABRB2, FTCD, KLHL27, LSM1, DNAJA1, UGT1A4, ADORA3, UNG, GCLM, NCBP1, WNT3, GABRP, COL1A1, PDHA1, IFNG, GABRG1, ARFIP1, POU3F1, ABCG1, GABRA5, TLR4, MTF2, IL6, FGF5, SIGMAR1, FMO4, WNT5A, PRKCQ, FOXC2, GATA3, RPSA, ME1, ACY1, IHH, INPP5F, CALCA, TNF, CYP3A4, HPD, C8A, HELZ, GABRA4, GABRA1, NES, CRH, FMO1, RNF115, CCNA1, CNR2, CHRM1, STAT4, HSPA8, IGF1, ADAMTS9, LAMA2, ADORA2B, RELA, SYPL1, CCND2, OLIG3, ZSCAN21, PARD6G, LRBA, GABRD, CCL2, TGFB2, S100A6, TNKS, FN1, GABRE, PTHLH, PGC, EBPL, IDH1, PDE5A, NGLY1, MAP1B, CDC7, PTH, MALT1, ABHD5, KRIT1, SMC3, HOXA2, MMP3, LPIN1, GSTA1, GABRB1, TGM2, SCN5A, FGF9, GABRG2, PIM1, ZHX3, PRKCA, CYP7B1, GSTM3, PCYOX1, JAK3, MAPK9, IL1B, CBLL1, CNR1, RUNX1T1, FRS3, CHRM3, SHH, PYGL, IDH2, SULT2A1, PARP1, BCL2, MAPK3, PARP3, S1PR1, CYP3A5, NCAN, PAFAH1B2, HMGB1, EPHX2, MEX3D, RARA, RHOA, CPSF6, KYAT1, DDIT3, GSTO1, ABLIM1, BRD4, APOE, GRM5, GART, UBE2D2, NFKB1
Column: mmc6.txt--Gene
Caption: Multimedia component 6

Paper: PMC10338146
